Paper: PMC5027687
Gene lists read by software from the paper's tables and supplementary files (Rummagene). Names were converted to human gene symbols, whatever the organism studied; row order is not kept.

Column: ejhg201642a.nxml--Gene
Caption: previous reports (see Tables 1 and 2) and frequency in controls and prediction algorithms (**Table 3**)  Frequency and pathogenicity scores of identified causative and possible causative variantsAFG3L2ATP13A2C10orf2CACNA1AFA2HGBA2GOSR2KCNC3KIAA0196KIF1AKIF5ALRRK2OPA1PMM2RTN2SCN8ASPG7THVCP
Genes (18): AFG3L2, ATP13A2, CACNA1A, FA2H, GBA2, GOSR2, KCNC3, KIF1A, KIF5A, LRRK2, OPA1, PMM2, RTN2, SCN8A, SPG7, TH, VCP, WASHC5
